Source: Rummagene, which extracts columns of genes from supplementary tables. Genes are given as human symbols even where the study used another organism, and not in the table's order.

Genes (47): ADAR CPSF6 CSTF2T DGCR8 DKC1 EIF4A3 EIF4G2 ELAVL1 EWSR1 FBL FMR1 FUS HNRNPA1 HNRNPA2B1 HNRNPC HNRNPK HNRNPU HNRNPUL1 IGF2BP2 ILF3 KHDRBS1 KHSRP LSM11 MBNL2 MSI1 NOP56 NOP58 PRPF8 PTBP1 QKI RBM10 RBM5 RBM6 SAFB2 SMNDC1 SND1 SRSF1 SRSF3 TAF15 TARDBP TNRC6A TRA2A U2AF1 U2AF2 UPF1 XRN2 YTHDC1
Column: FEB4-13-195.nxml--Proteins; FEB4-13-195.nxml--Gene_ID
Caption: MEG3 inhibiting OSCC progression, the binding proteins of MEG3 were predicted by starbase (https://starbase.sysu.edu.cn/). YTHDC**1**  The potential binding proteins of MEG3ENSG00000083896ENSG00000088930ENSG00000005007ENSG00000063244ENSG00000160201ENSG00000164548ENSG00000090905ENSG00000120948ENSG00000270647ENSG00000112081ENSG00000136450ENSG00000197157ENSG00000119953ENSG00000130254ENSG00000004534ENSG00000003756ENSG00000182872ENSG00000112531ENSG00000011304ENSG00000174231ENSG00000055044ENSG00000101361ENSG00000135097ENSG00000139793ENSG00000155858ENSG00000088247ENSG00000121774ENSG00000129351ENSG00000073792ENSG00000105323ENSG00000153187ENSG00000165119ENSG00000092199ENSG00000122566ENSG00000135486ENSG00000089280ENSG00000102081ENSG00000105202ENSG00000182944ENSG00000066044ENSG00000110321ENSG00000141543ENSG00000130826ENSG00000128191ENSG00000177613ENSG00000111605ENSG00000160710

Paper: PMC9811608
